Paper: PMC12801172
Source: Rummagene, which extracts columns of genes from supplementary tables. Genes are given as human symbols even where the study used another organism, and not in the table's order.

Column: NIHMS2127600-supplement-1.xlsx-Table_S1-Protein; NIHMS2127600-supplement-1.xlsx-Table_S4-Inflammatory_Proteins; NIHMS2127600-supplement-1.xlsx-Table_S7-Inflammatory_Proteins
Genes (10): CCL2 CXCL5 CXCL8 FGF19 IFNG IL10 IL17C IL6 TNF VEGFA

Column: NIHMS2127600-supplement-1.xlsx-Table_S2-Inflammatory_Proteins
Genes (9): CCL2 CXCL5 FGF19 IFNG IL10 IL17C IL6 TNF VEGFA

Column: NIHMS2127600-supplement-1.xlsx-Table_S5-Inflammatory_Proteins
Genes (44): ADA AXIN1 CCL11 CCL19 CCL20 CCL23 CCL25 CCL28 CCL3 CCL4 CD244 CD40 CD5 CD6 CD8A CDCP1 CST5 CX3CL1 CXCL1 CXCL10 CXCL11 CXCL5 CXCL6 CXCL8 CXCL9 DNER HGF IL10 IL18 IL6 IL7 KITLG LTA OSM SLAMF1 STAMBP TNF TNFRSF11B TNFRSF9 TNFSF10 TNFSF11 TNFSF12 TNFSF14 VEGFA
